Source: Rummagene, which extracts columns of genes from supplementary tables. Genes are given as human symbols even where the study used another organism, and not in the table's order.

Genes (622): A1CF, ABI1, ABL1, ABL2, ACKR3, ACSL3, ACSL6, ACVR1, ACVR2A, AFF3, AFF4, AKAP9, AKT1, AKT2, AKT3, ALDH2, ALK, AMER1, ANK1, APC, APOBEC3B, AR, ARAF, ARHGAP26, ARHGAP5, ARHGEF10, ARHGEF10L, ARHGEF12, ARID1A, ARID1B, ARID2, ARNT, ASPSCR1, ASXL1, ASXL2, ATF1, ATM, ATP1A1, ATP2B3, ATR, AXIN2, B2M, BAP1, BARD1, BAX, BAZ1A, BCL10, BCL11A, BCL11B, BCL2, BCL2L12, BCL3, BCL6, BCL7A, BCL9, BCL9L, BCOR, BCORL1, BCR, BIRC3, BIRC6, BLM, BMP5, BMPR1A, BRCA1, BRCA2, BRD4, BTG1, BTK, BUB1B, CACNA1D, CAMTA1, CANT1, CARD11, CARS1, CASP3, CASP8, CBFA2T3, CBFB, CBLB, CBLC, CCDC6, CCNB1IP1, CCNC, CCND1, CCND2, CCND3, CCNE1, CCR4, CCR7, CD209, CD274, CD28, CD74, CD79A, CDC73, CDH1, CDH10, CDH11, CDH17, CDK12, CDK4, CDK6, CDKN1A, CDKN2A, CDKN2C, CDX2, CEBPA, CEP89, CHCHD7, CHD2, CHD4, CHEK2, CHIC2, CHST11, CIC, CLIP1, CLP1, CLTC, CLTCL1, CNBD1, CNBP, CNOT3, CNTNAP2, COL1A1, COL2A1, COL3A1, COX6C, CPEB3, CREB1, CREB3L1, CREB3L2, CREBBP, CRLF2, CRNKL1, CRTC1, CRTC3, CSF1R, CSF3R, CSMD3, CTNNA2, CTNNB1, CTNND1, CTNND2, CUL3, CUX1, CXCR4, CYLD, CYP2C8, CYSLTR2, DAXX, DCAF12L2, DCC, DCTN1, DDB2, DDIT3, DDR2, DDX10, DDX3X, DDX5, DDX6, DEK, DGCR8, DICER1, DNAJB1, DNMT3A, DROSHA, EBF1, ECT2L, EED, EGFR, EIF1AX, EIF3E, EIF4A2, ELF3, ELF4, ELK4, ELL, ELN, EML4, EP300, EPHA3, EPHA7, EPS15, ERBB2, ERBB3, ERBB4, ERC1, ERCC2, ERCC3, ERCC5, ERG, ESR1, ETNK1, ETV1, ETV4, ETV5, ETV6, EWSR1, EXT2, EZH2, EZR, FAM131B, FAM135B, FANCC, FANCE, FANCF, FANCG, FAS, FAT1, FAT3, FAT4, FBLN2, FCGR2B, FCRL4, FES, FEV, FGFR1, FGFR2, FGFR3, FGFR4, FH, FHIT, FIP1L1, FKBP9, FLCN, FLI1, FLNA, FLT3, FLT4, FNBP1, FOXA1, FOXL2, FOXO1, FOXO3, FOXO4, FOXP1, FOXR1, FUBP1, GAS7, GATA1, GATA2, GATA3, GLI1, GMPS, GNA11, GNAQ, GNAS, GOLGA5, GOPC, GPC3, GPHN, GRIN2A, GRM3, H3-3A, H3-3B, H3C2, H4C9, HEY1, HIF1A, HLF, HMGA1, HMGA2, HNF1A, HOOK3, HOXA11, HOXA13, HOXA9, HOXC11, HOXC13, HOXD11, HOXD13, HRAS, HSP90AB1, ID3, IDH2, IGF2BP2, IKBKB, IKZF1, IL2, IL21R, IL6ST, IRF4, IRS4, ISX, ITGAV, ITK, JAK1, JAK2, JAK3, JAZF1, JUN, KAT6A, KAT6B, KAT7, KCNJ5, KDM5C, KDM6A, KDR, KDSR, KEAP1, KIF5B, KIT, KLF4, KLF6, KLK2, KMT2A, KMT2C, KMT2D, KNSTRN, KRAS, KTN1, LARP4B, LASP1, LCP1, LEF1, LIFR, LMNA, LMO1, LMO2, LPP, LRIG3, LRP1B, LSM14A, LYL1, LZTR1, MAF, MAFB, MALT1, MAML2, MAP2K2, MAP2K4, MAP3K1, MAP3K13, MAPK1, MAX, MB21D2, MDM2, MDM4, MECOM, MED12, MEN1, MET, MGMT, MITF, MLF1, MLLT1, MLLT11, MLLT3, MLLT6, MN1, MNX1, MPL, MRTFA, MSH2, MSH6, MSN, MTOR, MUC1, MUC16, MUC4, MYB, MYC, MYCL, MYCN, MYD88, MYH11, MYH9, MYO5A, MYOD1, N4BP2, NAB2, NACA, NBEA, NBN, NCKIPSD, NCOA1, NCOA4, NCOR1, NCOR2, NDRG1, NF1, NF2, NFATC2, NFE2L2, NFIB, NFKB2, NFKBIE, NIN, NKX2-1, NONO, NOTCH1, NOTCH2, NPM1, NR4A3, NRAS, NRG1, NSD1, NTRK1, NTRK3, NUMA1, NUP214, NUP98, OLIG2, OMD, P2RY8, PABPC1, PAFAH1B2, PALB2, PAX3, PAX5, PAX7, PAX8, PBRM1, PBX1, PCBP1, PDCD1LG2, PDE4DIP, PDGFB, PDGFRA, PDGFRB, PER1, PHF6, PHOX2B, PICALM, PIK3CA, PIK3CB, PIK3R1, PIM1, PLAG1, PLCG1, PML, PMS1, PMS2, POLD1, POLE, POLG, POT1, POU2AF1, PPARG, PPFIBP1, PPM1D, PPP2R1A, PPP6C, PRCC, PRDM1, PRDM16, PRDM2, PREX2, PRF1, PRKACA, PRKAR1A, PRKCB, PRPF40B, PRRX1, PSIP1, PTCH1, PTEN, PTK6, PTPN11, PTPN13, PTPN6, PTPRB, PTPRC, PTPRD, PTPRK, PTPRT, QKI, RABEP1, RAD21, RAD51B, RAF1, RALGDS, RAP1GDS1, RARA, RB1, RBM10, RBM15, RECQL4, REL, RET, RFWD3, RGPD3, RGS7, RHOA, RHOH, RMI2, RNF213, RNF43, ROBO2, ROS1, RPL10, RPL22, RPL5, RPN1, RSPO2, RSPO3, RUNX1, RUNX1T1, S100A7, SALL4, SBDS, SDC4, SDHA, SDHAF2, SDHB, SDHC, SET, SETBP1, SETD1B, SETD2, SFPQ, SFRP4, SGK1, SH2B3, SH3GL1, SIRPA, SIX1, SIX2, SKI, SLC34A2, SLC45A3, SMAD2, SMAD3, SMAD4, SMARCA4, SMARCB1, SMARCD1, SMARCE1, SMC1A, SMO, SND1, SOCS1, SOX2, SOX21, SPECC1, SPEN, SPOP, SRC, SRGAP3, SRSF2, SRSF3, SS18, SS18L1, SSX1, SSX2, STAG2, STAT3, STAT5B, STAT6, STIL, STK11, STRN, SUFU, SUZ12, SYK, TAF15, TAL1, TAL2, TBL1XR1, TBX3, TCEA1, TCF12, TCF3, TCF7L2, TCL1A, TEC, TENT5C, TERT, TET1, TET2, TFE3, TFEB, TFG, TFPT, TFRC, TGFBR2, THRAP3, TLX1, TMEM127, TMPRSS2, TNFAIP3, TNFRSF14, TOP1, TP53, TP63, TPM3, TPM4, TPR, TRAF7, TRIM24, TRIM27, TRIM33, TRRAP, TSC1, TSC2, TSHR, UBR5, USP44, USP6, USP8, VAV1, VHL, VTI1A, WAS, WIF1, WNK2, WRN, WT1, WWTR1, XPA, XPC, YWHAE, ZBTB16, ZCCHC8, ZEB1, ZFHX3, ZNF331, ZNF429, ZNF479, ZNF521, ZRSR2
Column: 41525_2021_239_MOESM1_ESM.xlsx-2-Supplemental_Data_2_Model_Coefficients
Caption: Data on 9430 patients from 32 cancer types from The Cancer Genome Atlas (TCGA)**1**  Supplementary Data 1, 2

Paper: PMC8455625
